Paper: PMC6609580
Gene lists read by software from the paper's tables and supplementary files (Rummagene). Names were converted to human gene symbols, whatever the organism studied; row order is not kept.

Column: FEB4-9-1292-s002.xlsx-Sheet1-genesymbol
Caption: Consequently, 537 CpG sites were observed (P‐value < 0.05 and FDR < 0.2) (Table **S2**)  Table S2. 537 aging marker candidates  Click here for additional data file
Genes (501): CCZ1B TBL2 TAFA2 SNAPC5 LMTK1 WDSUB1 ALKBH3 RAB2A C19orf33 ATP8A1 GNL2 ZNF688 SMOC2 STAM2 UQCC2 NET1 SLC31A2 MAGEA11 POP5 C7orf25 GPC2 SLC15A1 SFT2D3 POLA1 FNDC5 LTBR BTF3 LSM4 UBR4 SYN1 NKIRAS2 PCDHB3 GRIN3A COL6A1 HIC2 RAB5C SH3TC2 SERPINB2 SLC25A24 CHI3L1 SAT1 MRPS30 JAML CHTOP SLC25A20 MAP2K5 RASSF6 CDYL ABCB4 MOGS GLRA3 GRPEL1 PARP4 ADH1C RDH10 TBC1D3 MPPE1 ZSCAN9 CD36 ANKRD35 EIF4B EIF2B2 B4GALT1 GSTA3 SSR2 EFNB1 WFDC13 PDIA6 MPZ NEK9 FZD1 SEC14L2 CMTM2 CLCN5 SLC5A8 RAB14 VAMP8 VAMP4 GMFG DGKI PLAAT3 ZC3H11D C19orf18 ABCA2 MEST SGK3 ARNT2 CPA6 ASB8 POFUT3 GABRA6 TRIB3 TWSG1 CYP2A13 PTCRA DNAI3 FGFR4 GBP6 HTN1 DKK2 BMP1 LTB4R2 KCNJ3 AR NINJ1 PLD3 ASS1 BCO2 ALX4 SLC9A7 TTLL6 DCDC1 EI24 TTC1 GML DNMT3A PTGR3 PSMA2 BBS7 CDH2 EIF5 C9orf72 MRE11 FSTL5 PHACTR3 DZIP1 RCAN1 VCPKMT SGK2 TOB2 CATSPER3 NECTIN3 MIF4GD TNS1 DNAJB2 NT5DC2 PLCB3 MAP3K6 PUF60 NCAPD3 SCD CARD9 IL25 TMTC4 MRPS2 MRPL11 MTCL1 RASGRF2 GLB1L CEP20 TRIM14 UNC5C ZNF426 SCO2 ADAMTS7 FHL5 EPO DHX40 TMED1 E2F7 SYAP1 ATG10 RCC1 TMC4 SF3A1 LCN15 DIMT1 ITSN2 SLC20A1 CIB2 CEMIP GNG5 MUC15 KDELR2 FOXC1 COPB1 EBPL PRKAG2 CNOT4 EDC3 HS3ST3A1 SIGLEC10 LTBP4 CADM1 TMEM9 LIMD2 OLFML1 WDR7 ITGA8 TAF6 NUP54 CXCL10 MIPOL1 TSKS PRSS41 S100A6 TMPO SLC13A4 WASF3 S100A7 SUFU NDST1 CYB5R3 AIRIM UGGT2 PDZK1 TTF2 TNK1 SNRPB CXCR4 FGF2 H1-7 CD47 KIAA0513 SERPINF1 FGF20 ORC5 ZNF146 NSDHL CACFD1 FOXH1 ALPK1 PSMA4 RASSF5 DPH6 PLA2G5 ABL1 MSL3 RXFP2 SDF2L1 ZNF230 POLDIP3 CLK3 IVNS1ABP BPIFB1 CYP27B1 ZNF142 MAP4K1 PHB2 MICAL1 SFN SQOR PPT2 SRCAP GNAS RTEL1 ALKAL1 DDIT4 COX17 STAT2 NINJ2 DNTTIP2 CHST14 FCHSD2 RNF114 RUNDC3B NRN1 GNLY TMEM88 VPS18 OVCA2 PPP1R3A ZNF296 CYP3A5 FAXDC2 ZNF287 NMRK2 DPH2 NHLH1 SRPRA RECQL5 EIF4E ST3GAL5 CTDNEP1 CALCA TTI2 HOXB7 SOCS6 IRGC HSP90AA1 H2BC9 CCDC59 AGFG1 PRRX1 MAEA PAX2 GZMM RUNX1 HDAC4 LOXL2 ZNF583 TTC16 KANK3 ESPL1 DNAJC15 CELSR1 TEX2 TLE2 ZNF804A RPL13 DHX58 GCHFR ANTKMT GAL CIB3 XYLT2 GATA4 GABRA3 H2AX GSDMB PCNP TGM1 RET MS4A5 EZH2 ACVRL1 HIBADH GPRASP3 N4BP2L2 PGBD5 KDM4D UBL4B CHRM2 RPP25L SPRY2 INMT ZNF354C BPIFB6 F13A1 ZMYND10 RPL32 NELL2 SPR NLRP2 CDON GPR45 VDAC3 KCNJ9 ODC1 UBA7 TUBB2B TRIM17 SENP6 MGAT2 GNPDA1 SOCS1 PPP3CC ENG SLC25A39 HNRNPA3 TOX2 AQP8 HINT3 CPNE3 MON1B RNF34 PDE4C NEDD8 MSH2 NRP2 CD300LG OSGIN1 MAGEH1 ACVR2A ZNF555 NT5C3B TTC39B RNF6 EIF3B ATP9A TMEM8B TPTE2 ASCL1 DNAJB8 B3GALT2 PGK2 CCDC198 KHDRBS1 COX6B1 MBP RGS17 USB1 CPSF3 LMTK2 ITLN1 CYP2S1 H2AC20 KRT72 RHBDD3 ZNF524 BLOC1S3 SLC40A1 ACLY SERAC1 PLEKHA8 KLK5 EXPH5 COPRS ZNF691 RNF122 RNF170 SLC2A6 ZNF517 MRPS18A DENND2C AQP7 OR10H1 CD86 RAP1A NOLC1 CRYGC WNT1 KCNV2 MIP EIF4A3 JAKMIP2 EML1 FOSL2 MRPL18 KLC1 CEP41 KIF18A TMT1A MAN2C1 EOLA1 ALX3 CD2BP2 SUPV3L1 ZNF264 MRPS31 IPPK IFI27 HPR CRISPLD1 PANK4 AMPD2 TEKT4 TIAM2 DVL1 RGS10 SLC36A3 ST6GALNAC5 BICD1 TAS2R60 ACAA1 S100A11 CRAT TCEAL7 HS3ST2 KRT24 IGFBP3 NOD1 ALPK2 JMJD4 PPP2R3A BOP1 PPP2CB MRPL39 TXK GTSF1L CYTH1 H3C6 CTSA RPL13A SFTPD ADAM33 NDUFS8 CXCL8 CCR7 SLC5A7 ZBTB9 CDKN2B PSMG1 SACM1L RDH14 H2AC16 ADAMTSL4 GSTA2 BAK1 ABRA NCAN FKBP4 TMPRSS11B THOC6 SUSD1 VPS25 CLPSL2 KDM1A STX10 HOMER3 PLSCR1 CHST4 ANKRD13B AGL TSC2 GNB1 AFG2B ZNF415 ALOXE3 DCTN2 CCL2
